Paper: PMC9307114
Gene lists read by software from the paper's tables and supplementary files (Rummagene). Names were converted to human gene symbols, whatever the organism studied; row order is not kept.

Column: IENZ_37_2101645.nxml--Componds
Caption: 4-methoxymethyl moiety. The inhibitory activity was observed, most likely resulting from the 4-methoxymethyl substitution (**Table 3**)  Structure and activities of C series compoundsC1C2C3C4C5C6C7C8C9C10PCSK9 neutralising antibodySAHA
Genes (8): C3 C12orf57 C9 C2 C6 C4A C7 C5
